Gene lists read by software from the paper's tables and supplementary files (Rummagene). Names were converted to human gene symbols, whatever the organism studied; row order is not kept.

Genes (207): ABCC1 ACADSB ACO1 ACSL1 ACVR1B ADAM23 AEBP2 AGPAT3 AGPS ALOX12 ALOX12B ALOX15 ALOX15B ALOX5 ALOXE3 AMN ANO6 AQP3 AQP5 AQP8 ATF3 ATF4 ATG13 ATG16L1 ATG3 ATG4D ATG5 ATG7 ATM BACH1 BAP1 BECN1 BID BRD7 BRPF1 CARS1 CCDC6 CD82 CDCA3 CDKN2A CDO1 CFL1 CGAS CHAC1 CHP1 CIRBP CLTRN COX4I2 CPEB1 CTSB CYB5R1 CYGB CYP4F8 DCAF7 DDR2 DLD DNAJB6 DPEP1 DPP4 EGFR EGLN2 EGR1 ELAVL1 ELOVL5 EPAS1 FADS1 FADS2 FAR1 FBXW7 FOXO4 GABARAPL1 GABARAPL2 GJA1 GLS2 GOT1 GPAT4 GRIA3 GSK3B GSTZ1 HDDC3 HIF1A HILPDA HMGB1 HMOX1 IDH1 IDO1 IFNA1 IFNA10 IFNA13 IFNA14 IFNA16 IFNA17 IFNA2 IFNA21 IFNA4 IFNA5 IFNA6 IFNA7 IFNA8 IFNG IL1B IL6 INTS2 KDM5A KDM5C KDM6B KEAP1 KLF2 KMT2D LCE2C LGMN LIFR LIG3 LONP1 LPIN1 LYRM1 MAP1LC3A MAP3K11 MAP3K14 MAPK1 MAPK14 MAPK3 MAPK8 MAPK9 MDM2 MDM4 METTL14 MFN2 MIB1 MIB2 MICU1 MIOX MLLT1 MMD MTCH1 MTDH MYB MYCN NCOA4 NDRG1 NR1D1 NR1D2 OSBPL9 PANX1 PAQR3 PEBP1 PEX10 PEX12 PEX2 PEX3 PEX6 PGRMC1 PHF21A PHKG2 PIEZO1 POM121L12 POR PPARG PRKAA1 PRKAA2 PRKCA PTEN PTPN6 QSOX1 SAT1 SELENOI SIRT1 SIRT3 SLC11A2 SLC1A5 SLC25A28 SLC39A14 SLC39A7 SLC7A11 SMAD7 SMG9 SMPD1 SNCA SNX4 SNX5 SOCS1 STING1 TAFAZZIN TBK1 TGFB1 TGFBR1 TIMM9 TIMP1 TLR4 TNFAIP3 TOR2A TRIM21 TRIM26 TRIM46 TSC1 TTPA ULK1 ULK2 USP11 USP7 WIPI1 WIPI2 WWTR1 YAP1 YTHDC2 YY1AP1 ZEB1
Column: 41598_2024_54278_MOESM1_ESM.xlsx-Tab_s1_Ferroptosis_Driver_Gen-Tab_s1_Ferroptosis_Driver_Genes

Genes (304): A2ML1 ABCA4 AFAP1L2 AKR1B10 ANGPTL7 AP5B1 ARL15 ARL4C ARSF ATP12A ATP8A2 BAMBI BARX2 BCAS1 BEST3 BEX4 BICDL2 BMP2 BNC1 BNC2 BTC C12orf75 CALCB CALHM4 CALHM5 CAMSAP3 CAPN12 CAPN14 CAPN8 CBLN2 CCNA1 CD109 CD82 CHAC1 CHST2 CHST6 CLDN14 CMYA5 CNN3 CNTN4 CNTN6 COL10A1 COL11A1 COMP CREB5 CRIP2 CRNN CSDC2 CST1 CST4 CTNND2 CTSV CXCR2 CYFIP2 CYP24A1 CYP27B1 CYRIA DACH1 DLX2 DLX3 DMBT1 DNAJC6 DNASE1L2 DSC2 DSG3 DSG4 DUSP14 EAF1 EDN2 EFHD1 EFNA5 EGFL6 EHD3 EIF3C ELF5 ENC1 ENDOU EPHA2 ERVW-1 FETUB FGF18 FGF5 FGG FHDC1 FHOD3 FLRT3 FOXN1 FRMPD1 FYB2 FZD3 FZD6 GALNT6 GCLM GJA3 GJB5 GMCL1 GOLGA7B GPRC5D GRP GSTP1 H3C3 HEG1 HHIP HOMER1 HOXC13 HSPA14 HSPA2 HSPB3 IFNE IL38 ILF2 JMY KCNH8 KIF5C KLK12 KLK6 KRT16 KRT25 KRT27 KRT31 KRT32 KRT33A KRT33B KRT35 KRT36 KRT37 KRT38 KRT40 KRT71 KRT72 KRT73 KRT74 KRT75 KRT81 KRT82 KRT83 KRT84 KRT85 KRTAP1-1 KRTAP1-3 KRTAP1-5 KRTAP10-11 KRTAP11-1 KRTAP13-1 KRTAP17-1 KRTAP19-1 KRTAP19-3 KRTAP2-1 KRTAP3-1 KRTAP3-2 KRTAP3-3 KRTAP4-1 KRTAP4-11 KRTAP4-12 KRTAP4-2 KRTAP4-3 KRTAP4-4 KRTAP4-5 KRTAP4-7 KRTAP4-8 KRTAP4-9 KRTAP5-8 KRTAP5-9 KRTAP7-1 KRTAP8-1 KRTAP9-3 KRTAP9-4 KRTAP9-8 KRTAP9-9 LAMP5 LAP3 LCN2 LGR5 LHX2 LPAR3 LRRC15 LSMEM1 LYG2 LYPD6 MALRD1 MAP7D2 MARCKSL1 MEST MFHAS1 MICAL2 MIF MLLT11 MREG MSX2 MT4 MTCL1 MTPN MYPN NCS1 NELL2 NETO2 NKAIN3 NRBF2 NYAP1 ODC1 OVOL1 OXCT2 PADI1 PADI3 PALLD PARM1 PCDH8 PEG3 PGBD5 PHYHIPL PI3 PIRT PKP1 PLA2G2E PLA2G2F PLCD1 PLEKHG1 PLEKHG4B PPP1R1C PPP1R2 PPP2R1B PPP4C PROCR PRR9 PRRG4 PRSS53 PSMC3 PSORS1C2 PWWP3B RASSF9 REN RHCG RIMS2 RMND5A RNF182 RNF19B RNF39 RUNDC3A S100A1 S100A14 S100A2 S100A3 S100A7A S100A9 S100P SACK1A SAMD5 SAMD8 SERPINA1 SERPINA3 SERPINB13 SERPINB4 SHF SHISA2 SIGLEC10 SLC16A9 SLC1A6 SLC27A6 SLC39A10 SLC40A1 SLC4A3 SLC51B SLC5A10 SLC5A9 SLC6A14 SLC7A11 SLC7A8 SLCO5A1 SLN SMAD7 SMAGP SMCO4 SMOC1 SMTNL2 SORCS2 SOSTDC1 SP6 SPINK13 SPINK7 SPTBN5 STARD4 SULF2 SYTL2 SYTL5 TCHH TENM2 TGM3 TIMP3 TM4SF1 TMEM163 TMPRSS11E TNFRSF12A TNN TRIM9 TRPM6 UBE2D1 UBE2H UNC5B USP38 VSNL1 VTCN1 WIPI1 WNK4 ZAR1
Column: 41598_2024_54278_MOESM1_ESM.xlsx-Tab_s2_Ferroptosis_suppressor-Tab_s2_Ferroptosis_suppressor_genes

Genes (558): A2ML1 ABCA4 ABCD2 ACADL ACKR1 ACKR4 ACOT4 ACOX2 ACP6 ACSS3 ADA2 ADAMDEC1 ADAMTS3 AFAP1L2 AIF1 AIM2 AKR1B10 ALKAL2 ALOX12B ALOX15 ALPK2 ANGPTL7 AP5B1 APOL1 APOL3 ARHGAP45 ARHGAP9 ARL15 ARL4C ARSF ATF7IP2 ATP12A ATP8A2 BAMBI BARX2 BATF3 BCAS1 BEST3 BEX4 BICDL2 BMP2 BNC1 BNC2 BTC BTN3A2 C12orf75 C14orf39 C16orf54 C1QB C1QC C1orf162 CALCB CALHM4 CALHM5 CALHM6 CAMSAP3 CAPN12 CAPN14 CAPN8 CBFA2T3 CBLN2 CBLN3 CCDC160 CCL13 CCL18 CCL19 CCL22 CCL26 CCL27 CCL5 CCL8 CCNA1 CCR7 CD109 CD14 CD163 CD163L1 CD1A CD1B CD1C CD2 CD207 CD33 CD3D CD3E CD52 CD69 CD82 CD83 CD8A CD96 CEACAM6 CFAP107 CH25H CHAC1 CHST2 CHST6 CILP CLDN14 CLEC5A CLIC2 CMA1 CMYA5 CNN3 CNTN4 CNTN6 COL10A1 COL11A1 COL6A5 COL6A6 COMP CORO1A CPVL CREB5 CRIP2 CRISP3 CRNN CRTAM CSDC2 CSF1R CST1 CST4 CST7 CTNND2 CTSV CTSW CXCL10 CXCL9 CXCR2 CXorf65 CYFIP2 CYP24A1 CYP27B1 CYRIA CYTIP DACH1 DCLK1 DDIT4L DENND1C DLX2 DLX3 DMBT1 DNAH8 DNAJC6 DNASE1L2 DNM1 DPEP2 DRAM1 DSC2 DSG3 DSG4 DUSP14 EAF1 EDN2 EFHD1 EFNA5 EGFL6 EHD3 EIF3C ELF5 ENC1 ENDOU ENPP3 ENPP4 EOMES EPHA2 EPSTI1 ERVW-1 EVI2A EVI2B F5 FAM3B FCER1G FCGR2B FETUB FGF18 FGF5 FGG FGR FHDC1 FHOD3 FLRT3 FOLR2 FOXN1 FRMPD1 FYB2 FZD3 FZD6 GALNT6 GBP4 GBP5 GCLM GIMAP2 GIMAP4 GJA3 GJB5 GMCL1 GMFG GNLY GOLGA7B GPR146 GPR171 GPR183 GPRC5D GRB14 GRP GSTP1 GZMA GZMB GZMH GZMK H3C3 HAO2 HCK HCLS1 HDC HEG1 HHIP HLA-DMA HLA-DMB HLA-DPA1 HLA-DPB1 HLA-DQB2 HLA-DRA HLA-DRB4 HLA-F HOMER1 HOXC13 HPGDS HSPA14 HSPA2 HSPB3 HYAL1 ICOS IFNE IL10RA IL12B IL15 IL18RAP IL1R2 IL2RB IL2RG IL32 IL37 IL38 ILF2 IRF1 IRF8 ITGAL ITGAM ITK JAM2 JAML JCHAIN JMY KCNH8 KIF21B KIF5C KLB KLHDC7B KLK12 KLK6 KPLCE KRT16 KRT2 KRT25 KRT27 KRT31 KRT32 KRT33A KRT33B KRT35 KRT36 KRT37 KRT38 KRT4 KRT40 KRT71 KRT72 KRT73 KRT74 KRT75 KRT81 KRT82 KRT83 KRT84 KRT85 KRTAP1-1 KRTAP1-3 KRTAP1-5 KRTAP10-11 KRTAP11-1 KRTAP13-1 KRTAP17-1 KRTAP19-1 KRTAP19-3 KRTAP2-1 KRTAP3-1 KRTAP3-2 KRTAP3-3 KRTAP4-1 KRTAP4-11 KRTAP4-12 KRTAP4-2 KRTAP4-3 KRTAP4-4 KRTAP4-5 KRTAP4-7 KRTAP4-8 KRTAP4-9 KRTAP5-8 KRTAP5-9 KRTAP7-1 KRTAP8-1 KRTAP9-3 KRTAP9-4 KRTAP9-8 KRTAP9-9 LAMP5 LAP3 LCE1B LCE2B LCK LCN2 LCP1 LGALS12 LGALS2 LGR5 LGR6 LHX2 LILRB2 LILRB5 LPAR3 LRCH2 LRRC15 LRRC36 LRRN4CL LSMEM1 LSP1 LVRN LY86 LYG2 LYPD6 MAL MALRD1 MAP4K1 MAP7D2 MARCKSL1 MB MEST MFHAS1 MICAL2 MICB MIF MLKL MLLT11 MMP12 MMP7 MNDA MPEG1 MRC1 MREG MS4A14 MS4A4A MS4A6A MSX2 MT4 MTCL1 MTPN MUC7 MX2 MYO1F MYPN NBEA NCS1 NELL2 NETO2 NID2 NINJ2 NKAIN3 NLRC3 NLRC5 NOSTRIN NRBF2 NYAP1 ODC1 OLFML1 OPRPN OVGP1 OVOL1 OXCT2 P2RY13 P2RY14 P2RY8 PADI1 PADI3 PALLD PARM1 PATL2 PCDH8 PCED1B PCOLCE PCSK2 PEG3 PGBD5 PHYHIPL PI3 PIK3R5 PIP PIRT PKP1 PLA2G2E PLA2G2F PLA2G3 PLAAT4 PLCD1 PLEKHG1 PLEKHG4B PPP1R1B PPP1R1C PPP1R2 PPP2R1B PPP4C PRF1 PRKAR2B PROCR PRR9 PRRG4 PRSS53 PSMB9 PSMC3 PSORS1C2 PTGDS PWWP3B RASSF9 RBP4 RCAN2 REN RGN RGS19 RGS22 RHCG RHPN2 RIMS2 RMND5A RNASE6 RNF182 RNF19B RNF39 RRAGD RTN1 RUBCNL RUNDC3A S100A1 S100A14 S100A2 S100A3 S100A7A S100A9 S100P SACK1A SAMD3 SAMD5 SAMD8 SAMD9L SASH3 SCGB1D2 SCN3A SELL SELP SERPINA1 SERPINA3 SERPINB13 SERPINB4 SFRP2 SGCG SHF SHISA2 SIGLEC1 SIGLEC10 SIT1 SKAP1 SLAMF8 SLC12A7 SLC14A1 SLC16A9 SLC1A6 SLC22A4 SLC27A6 SLC35F1 SLC39A10 SLC40A1 SLC4A3 SLC51B SLC5A10 SLC5A9 SLC6A14 SLC7A11 SLC7A8 SLCO5A1 SLFN11 SLITRK4 SLN SMAD7 SMAGP SMCO4 SMOC1 SMTNL2 SOD3 SORCS2 SOSTDC1 SP6 SPINK13 SPINK7 SPTBN5 STARD4 STAT4 STMN2 SULF2 SYTL2 SYTL5 TAP1 TBC1D10C TCHH TENM2 TFEC TGFBI TGM3 THEMIS TIMP3 TLR1 TM4SF1 TMEM163 TMEM176A TMEM200A TMEM266 TMPRSS11E TNFRSF12A TNFSF13 TNN TRAT1 TRIM9 TRPM6 TYROBP UBE2D1 UBE2H UNC5B USP38 VENTX VSIG4 VSNL1 VTCN1 WFDC12 WIPI1 WNK4 YBX2 ZAR1 ZC3H12D
Column: 41598_2024_54278_MOESM1_ESM.xlsx-Tab_s3_Differentially_Express-Tab_s3_Differentially_Expressed_Genes_in_Alopecia_Areata_Tissues_with_Statistical_Analysis

Paper: PMC10869692
